Gene lists read by software from the paper's tables and supplementary files (Rummagene). Names were converted to human gene symbols, whatever the organism studied; row order is not kept.

Genes (31): ALOX5 C2 CCL2 CCR1 CEBPB CXCL10 FOS HSH2D IFI44 IFIT1 IFIT2 IFIT3 IL15 IL1RN IRF1 IRF7 LY96 MX1 MX2 MYD88 NLRP3 OAS2 OASL STAT1 STAT2 STAT3 TLR1 TLR2 TLR4 TLR8 TYROBP
Column: Table_1.xlsx-Sheet1-Unnamed_2
Caption: cytokines (FOS, CCL2, CCR1, etc.) was observed to a lesser extent (Figure 4B and **Supplemental Table 1**)  Transient upregulation of pro-inflammatory genes in subjects whom received Poly-ICLC. Transcriptional responses were evaluated longitudinally in subjects' PBMCs using NanoString Technologies (nCounter® gene expression panel, human inflammation kit). Fold change (FC) from baseline of all significantly up regulated genes (p < 0.05, FDR < 1, FC ≥ +/−1.5) from subjects in Arm A (Poly-ICLC) are shown through day 8. No significant changes were observed in subjects' PBMCs in Arm B (Placebo) (not shown)  Click here for additional data file

Paper: PMC6467168
